Paper: PMC10054982
Gene lists read by software from the paper's tables and supplementary files (Rummagene). Names were converted to human gene symbols, whatever the organism studied; row order is not kept.

Column: media-1.docx-0-Gene_name
Caption: We also tested by qPCR the expression of all KLHL genes using sequence-specific primers (**Supplemental Table 3**)
Genes (16): ATXN2L, BNIP3L, BTN1A1, COL19A1, DIP2A, GINS2, IRF4, PDZD2, PNLIPRP2, RFLNB, RUBCNL, SCN3A, SCN9A, SGMS1, URI1, USP50
